Paper: PMC7644709
Gene lists read by software from the paper's tables and supplementary files (Rummagene). Names were converted to human gene symbols, whatever the organism studied; row order is not kept.

Column: 41598_2020_76109_MOESM1_ESM.docx-2-Gene
Caption: and water control hyperglycemic NOD mice was observed during the observation period (Supplementary Table **S1**)  Supplementary Information
Genes (7): CCL22, CCL5, CCL19, CXCL10, CXCL12, HPRT1, CCL4
